Gene lists read by software from the paper's tables and supplementary files (Rummagene). Names were converted to human gene symbols, whatever the organism studied; row order is not kept.

Genes (28): APCS, APOA1, APOL1, BCHE, C3, CAMP, CD177, CD5L, CNDP1, CPN2, CSF3, F11, HGFAC, HPX, IL6, ITIH4, KNG1, LILRA3, MMP8, MPO, PGLYRP1, PLG, S100A8, SAA4, SERPINA5, SERPINB9, TNFRSF1B, VNN2
Column: 41598_2026_Article_39528.nxml-Table_1-Protein_name_Entrez_gene_symbol

Genes (1359): A2M, A4GALT, AASDHPPT, ABHD12, ABHD14A, ABL1, ACAN, ACE, ACP3, ACP5, ACTN1, ACVR1, ACVRL1, ADA, ADA2, ADAM17, ADAM28, ADAMTS1, ADAMTS13, ADCYAP1R1, ADGRE2, ADGRE5, ADGRG1, ADH1B, ADH7, ADIPOQ, ADM, AGER, AGO1, AGO2, AGT, AIDA, AIFM1, AIMP1, AK1, AK2, AKR1A1, AKR1B1, AKR1C1, AKR7A2, AKT1, AKT2, ALAD, ALB, ALDH1A1, ALDH2, ALDH3A1, ALDOB, ALK, ALOX5, AMN, AMY1A, AMY2B, ANGPT1, ANGPT2, ANKRD1, ANXA2, ANXA3, AOC1, AOC3, APCS, APOA1, APOC2, APOC3, APOD, APOE, APOH, APOL1, AQP4, AREG, ARG1, ARG2, ARHGDIA, ARHGDIB, ARID1A, ARL11, ARNT, ARPC1B, ARTN, ASAH1, ASRGL1, ATF3, ATF6, ATG5, ATG7, ATIC, ATOX1, AURKB, AVEN, AZGP1, B2M, B3GNT2, B4GALT5, B9D2, BACH2, BAG3, BAP1, BATF3, BCHE, BCL10, BCL2, BCL2A1, BCL2L1, BCL6, BDNF, BECN1, BGLAP, BGN, BIRC2, BIRC3, BIRC5, BLK, BLNK, BLVRA, BMF, BMP1, BMP10, BMP15, BMP2, BMP3, BMP4, BMP5, BMP6, BMP7, BMP8B, BMPR1B, BMPR2, BMX, BNIP3, BPI, BPNT1, BRAF, BRD4, BST1, BTG1, BTK, BTN3A2, C1GALT1C1, C1QC, C1QTNF4, C1R, C1S, C2, C3, C5, C6, C6orf58, C7, C8G, C9, CA1, CA12, CA3, CA6, CA9, CALB2, CALD1, CAMK4, CAMP, CAP1, CARD18, CARD9, CASK, CASP10, CASP3, CASP8, CAT, CAV2, CBL, CBLN2, CBS, CBX7, CCDC80, CCL1, CCL11, CCL17, CCL18, CCL19, CCL2, CCL20, CCL21, CCL22, CCL23, CCL24, CCL27, CCL3, CCL3L1, CCL5, CCL7, CCL8, CCN1, CCN2, CCNA1, CCNH, CCT5, CCT7, CD14, CD163, CD177, CD2, CD209, CD226, CD244, CD247, CD27, CD274, CD28, CD36, CD3E, CD3G, CD4, CD40LG, CD44, CD46, CD5, CD55, CD58, CD59, CD5L, CD6, CD69, CD70, CD74, CD79A, CD79B, CD81, CD83, CD86, CD8A, CD8B, CD9, CDC42, CDC42BPB, CDCP1, CDH1, CDH13, CDH17, CDH23, CDHR3, CDK2, CDKN1A, CDKN1B, CDKN2B, CDKN2C, CDSN, CEACAM8, CEBPA, CEBPB, CEBPE, CELF2, CER1, CERT1, CES1, CES3, CFAP298, CFAP300, CFAP45, CFB, CFD, CFH, CFHR1, CFHR2, CFHR3, CFHR4, CFHR5, CFI, CFLAR, CFP, CFTR, CHD7, CHEK2, CHFR, CHGA, CHI3L1, CHRNA5, CHST15, CHST3, CIB1, CKB, CLCA2, CLEC11A, CLEC12A, CLEC1A, CLEC3B, CLEC4A, CLEC4D, CLEC4G, CLEC7A, CLIC1, CLIC4, CLTC, CLU, CMA1, CNDP1, CNTF, CNTN3, CNTNAP2, COL1A1, COL2A1, COL3A1, COL5A1, COL6A1, COMMD1, COMP, COPS5, COQ9, CP, CPB2, CPE, CPM, CPN2, CR1, CR2, CREBBP, CREM, CRISPLD2, CRLF2, CRP, CRYAA, CRYBB2, CSF1, CSF1R, CSF2, CSF2RA, CSF2RB, CSF3, CSF3R, CSK, CSNK2A1, CST1, CST2, CST4, CST5, CST6, CTCF, CTF1, CTLA4, CTNNA3, CTNNB1, CTSC, CTSD, CTSH, CUL1, CX3CL1, CXADR, CXCL1, CXCL10, CXCL11, CXCL12, CXCL13, CXCL14, CXCL2, CXCL5, CXCL6, CXCL8, CXCL9, CYB5A, CYBC1, CYLD, CYP3A4, CYRIB, DAG1, DAPK1, DAPP1, DARS1, DCLK3, DCN, DDIT3, DDIT4, DDR1, DDR2, DDX39B, DDX6, DEF6, DEFA1, DEFA5, DEFB4A, DERL1, DHFR, DNAAF19, DNAI1, DNAJB13, DNM2, DOK1, DOK2, DPP10, DSG1, DUSP3, DUSP4, E2F5, EBI3, ECM1, EDAR, EDN1, EDN3, EFCAB14, EFEMP1, EFNB2, EGF, EGFR, EGLN1, EHMT2, EIF2AK4, EIF3B, EIF4A1, EIF4E, EIF4EBP1, EIF4G1, EIF5A, ELANE, ELAVL2, ELMO1, EMG1, ENG, ENO1, ENO2, ENOX2, ENPP2, EPHA2, EPHA3, EPHA5, EPHA7, EPHB3, EPO, ERAP1, ERBB2, ERBB3, ERBB4, ERCC1, ETNK1, ETS2, EZH2, F10, F11, F13B, F2, F5, F7, F8, F9, FAM20A, FAM20C, FAM3B, FAM3C, FAM3D, FAS, FASLG, FAXDC2, FBL, FBLIM1, FBLN5, FCER1A, FCER2, FCGR1A, FCGR2A, FCGR2B, FCGR3A, FCGR3B, FCN1, FCN2, FCN3, FCRL3, FEN1, FER, FERMT3, FGF1, FGF18, FGF19, FGF2, FGF23, FGF5, FGF7, FGF9, FGFR1, FGFR2, FGFR3, FGFR4, FGL2, FGR, FHIT, FKBP5, FLT1, FLT3, FLT3LG, FLT4, FN1, FN3K, FNBP1, FOSL2, FOXC2, FOXM1, FOXO1, FOXO3, FOXP1, FOXP3, FREM1, FTCD, FTH1, FUT2, FYN, G6PD, GAA, GAL, GALNT3, GAP43, GBA1, GBP1, GC, GCLM, GDF10, GDF11, GDF15, GDF2, GDF3, GDF5, GDF7, GDF9, GDNF, GFAP, GGH, GHRH, GJA1, GLB1, GLIPR2, GLO1, GMPR, GNAS, GNG11, GNRH1, GP1BB, GPI, GPR37, GPX1, GPX3, GRB7, GREM1, GREM2, GRHPR, GRIK2, GRK2, GRN, GRPEL1, GSK3B, GSN, GSTA1, GSTM1, GSTO1, GSTP1, GSTT1, GTF2I, GUSB, GZMA, GZMB, H6PD, HAGH, HAPLN1, HAVCR2, HBB, HBEGF, HCK, HCLS1, HDAC2, HDAC4, HDGF, HEPH, HERC5, HERPUD2, HES1, HEXIM1, HEY1, HGF, HGFAC, HIF1A, HLA-C, HLA-DQA2, HLA-G, HLF, HMBS, HMGB1, HMGCR, HMGCS1, HMOX1, HNF1A, HNMT, HNRNPA0, HNRNPA2B1, HNRNPH1, HOXD4, HP, HPSE, HPX, HRAS, HSD11B1, HSP90AA1, HSP90AB1, HSPA1A, HSPA1L, HSPA5, HSPA6, HSPA9, HSPB1, HSPD1, HSPH1, HTR2A, HTRA1, HYOU1, ICAM1, ICAM2, ICOSLG, ID2, IDH1, IDI1, IDS, IER2, IFI16, IFIH1, IFIT2, IFIT3, IFNA1, IFNA10, IFNA14, IFNA16, IFNA2, IFNA21, IFNA4, IFNA5, IFNA6, IFNA7, IFNA8, IFNAR1, IFNB1, IFNE, IFNG, IFNGR1, IFNL1, IFNL2, IFNL3, IFNL4, IFNLR1, IFNW1, IFRD1, IGBP1, IGF1, IGF1R, IGF2R, IGFALS, IGFBP3, IGFBP6, IGLL1, IKBKB, IKBKG, IL10, IL10RA, IL10RB, IL11, IL12B, IL12RB1, IL13, IL15, IL16, IL17A, IL17B, IL17C, IL17D, IL17F, IL17RA, IL17RC, IL18, IL18R1, IL19, IL1A, IL1B, IL1R1, IL1R2, IL1RN, IL2, IL20, IL20RA, IL21, IL21R, IL22, IL23R, IL24, IL25, IL26, IL27RA, IL2RA, IL2RB, IL2RG, IL3, IL31, IL32, IL33R, IL34, IL36A, IL36B, IL36G, IL36RN, IL37, IL38, IL4, IL4R, IL5, IL5RA, IL6, IL6R, IL6ST, IL7, IL7R, IL9, ILF2, ILK, IMMP2L, ING1, INHA, INHBA, INHBB, INHBC, INPP5E, INS, INSR, IRAK4, IRF1, IRF3, IRF4, IRF5, IRF6, IRF8, ISG15, ITCH, ITGA6, ITGAM, ITGB1, ITGB2, ITGB5, ITGB6, ITIH1, ITIH4, JAG1, JAG2, JAK2, JUN, JUND, KDM1A, KDM4C, KDR, KDSR, KEAP1, KHSRP, KIAA0319L, KIF22, KIF3A, KIR3DL1, KIT, KITLG, KLC1, KLF4, KLKB1, KLRC4, KMO, KMT2C, KMT2D, KNG1, KPNA1, KPNB1, KRAS, KRT19, LACC1, LAIR1, LAMA3, LAMC2, LAMTOR2, LANCL2, LAP3, LBP, LCK, LCN1, LCN2, LCT, LDHA, LDHB, LDHC, LDLR, LECT2, LEFTY2, LEP, LEPR, LGALS1, LGALS9, LIF, LIFR, LILRA1, LILRA3, LILRA4, LILRA5, LILRB2, LOXL2, LPL, LRRC59, LTA, LTB4R, LTBP4, LTBR, LTF, LY6G6C, LYN, MAD1L1, MALT1, MAP2K1, MAP2K2, MAP2K4, MAP2K6, MAP4K3, MAPK1, MAPK10, MAPK14, MAPK3, MAPK8, MAPT, MASP1, MAST4, MAZ, MBL2, MCAM, MCL1, MDH1, MDK, MDM2, MDM4, MECP2, MEGF10, MEN1, MEOX1, MERTK, MET, MGA, MGAT5, MGMT, MICA, MICB, MIF, MLANA, MLN, MME, MMEL1, MMP1, MMP10, MMP12, MMP14, MMP2, MMP3, MMP7, MMP8, MMP9, MNDA, MOB1B, MOG, MPO, MRC1, MRE11, MSLN, MSMP, MSN, MSTN, MTHFD2, MTHFS, MUC1, MUC16, MUSK, MVK, MX1, MYB, MYC, MYSM1, MYZAP, NAA50, NAMPT, NANS, NAP1L4, NAPA, NARS1, NCF1, NCF2, NCR1, NCR3, NDEL1, NDP, NDRG1, NECTIN1, NECTIN2, NEU1, NFE2L2, NFKB1, NFKBIA, NFKBIE, NFYA, NGF, NHEJ1, NME8, NNAT, NODAL, NOS3, NOTCH1, NOTCH2, NOTCH3, NPM1, NPPA, NPPB, NPY, NQO1, NR1H4, NR3C1, NRAS, NRG1, NRSN1, NRXN1, NT5C2, NTF3, NTF4, NTRK1, NTRK2, NTRK3, NUCB1, NUP98, NUTF2, OAS1, OASL, OCLN, ODAD4, ODC1, OGFR, OGG1, OLA1, OLFML3, OLR1, OSM, OSMR, OTC, OVCA2, PACSIN2, PADI4, PAK6, PARP1, PAX3, PAX4, PC, PCBP2, PCNA, PCOLCE, PDCD1, PDCD4, PDCD6IP, PDE4D, PDGFA, PDGFB, PDGFD, PDGFRA, PDLIM4, PDPK1, PDYN, PECAM1, PF4, PGAM1, PGAM2, PGD, PGF, PGLYRP1, PGLYRP2, PGM5, PHF6, PHGDH, PI3, PIEZO1, PIK3CG, PIK3R1, PIM1, PIP, PIP4K2A, PKM, PLA2G4A, PLA2G7, PLAT, PLAU, PLAUR, PLBD1, PLCG1, PLCG2, PLEK, PLG, PLK1, PLOD2, PLPBP, PML, PMM2, PNP, POLB, POMC, POMK, PON1, POSTN, PPARA, PPARG, PPBP, PPIA, PPIB, PPID, PPP1R9B, PRAME, PRC1, PRDM1, PRDX1, PRDX3, PRDX4, PRDX5, PRDX6, PRKCA, PRKCB, PRKCD, PRKCQ, PRKG1, PRKN, PRL, PRNP, PROC, PROK1, PROK2, PROS1, PRSS57, PRTN3, PSAT1, PSENEN, PSG5, PSIP1, PSMA4, PSMA5, PSMA6, PSMB10, PSMB4, PSMB9, PSMC3, PSMC5, PSMD6, PSME1, PSME2, PSME3, PSTPIP1, PTEN, PTGS2, PTH1R, PTHLH, PTK2, PTPA, PTPN1, PTPN11, PTPN2, PTPN6, PTTG1, PTX3, PVR, PYCARD, PYGL, QPCT, RAB11B, RAB21, RAB27A, RAB32, RAC1, RAC2, RAF1, RAG1, RAN, RANBP1, RANGAP1, RAP2A, RB1, RBL2, RBP7, RCAN1, RELB, RELN, REN, RET, RFX5, RFXAP, RGMB, RGS1, RHOA, RIGI, RIOX2, RNASE3, RNASET2, RNF43, ROBO1, ROBO2, ROS1, RPL5, RPS4X, RPS6KA1, RPS6KA6, RPS6KB1, RPSA, RRAD, RRAGC, RRM1, RTP4, RUNX3, RXRA, S100A12, S100A4, S100A8, S100A9, SAA4, SAMHD1, SARS2, SAT1, SATB2, SCARB1, SCGB3A1, SCO2, SECTM1, SELE, SELENBP1, SELENOS, SELL, SELP, SEMA4A, SEMA4D, SEMA4F, SERPINA1, SERPINA4, SERPINA5, SERPINB8, SERPINB9, SERPINC1, SERPIND1, SERPINE1, SERPINF1, SERPING1, SERPINH1, SET, SETD2, SFTPB, SFTPD, SGK1, SH2B3, SH2D1A, SH3BGRL2, SH3KBP1, SHBG, SHMT1, SHMT2, SIAE, SIGLEC1, SIGLEC6, SIRT1, SIRT2, SKIL, SKP2, SLAMF1, SLC14A1, SLC22A16, SLC3A2, SLIT2, SMAD1, SMAD3, SMAD4, SMARCC1, SMC3, SMS, SND1, SNRPD3, SNX27, SOD1, SOD2, SOD3, SOX10, SOX2, SOX9, SPARC, SPI1, SPINK5, SPP1, SRPK2, ST3GAL1, ST6GAL1, ST6GALNAC2, ST6GALNAC5, STAB1, STAC, STAMBP, STAT1, STAT3, STAT5A, STAT5B, STAT6, STIM1, STK4, STX1A, SULT1A1, SUMO4, SYK, TAC1, TAFA5, TALDO1, TANK, TAPBP, TBCE, TBK1, TBXAS1, TCF4, TCL1A, TCN2, TCTN2, TEK, TENM3, TF, TFF1, TFF2, TFF3, TFPI, TFPI2, TFRC, TG, TGFB1, TGFB2, TGFB3, TGFBI, TGFBR1, TGFBR2, THBS1, THPO, THSD1, TIE1, TIMP1, TIMP2, TIMP3, TIRAP, TKT, TLR1, TLR2, TLR3, TLR4, TLR5, TMEM132D, TMPO, TNC, TNF, TNFAIP3, TNFAIP6, TNFAIP8, TNFRSF10A, TNFRSF10B, TNFRSF11A, TNFRSF11B, TNFRSF12A, TNFRSF13B, TNFRSF13C, TNFRSF14, TNFRSF18, TNFRSF1A, TNFRSF1B, TNFRSF21, TNFRSF4, TNFRSF8, TNFRSF9, TNFSF10, TNFSF11, TNFSF12, TNFSF13B, TNFSF14, TNFSF15, TNFSF18, TNFSF4, TNFSF8, TNFSF9, TNIP1, TNNT2, TOPBP1, TP53, TP63, TPH1, TPI1, TPM4, TPMT, TPO, TPP2, TPSAB1, TRAF1, TREM1, TREM2, TREML1, TRH, TRIM5, TSC2, TSHR, TSLP, TTN, TWF1, TXN, TXNDC15, TXNDC5, TXNIP, TXNL4A, TYK2, TYMS, TYRP1, UBA1, UBB, UBD, UBE2E1, UBE2L3, UBE2L6, UCHL1, UCN3, UGT1A1, UNC93B1, UNG, UPP1, USP14, VAMP7, VAV1, VAV3, VCAM1, VCP, VDR, VEGFA, VEGFB, VEGFC, VEGFD, VHL, VIM, VIP, VNN2, VSIG4, VSTM1, VTA1, VTN, VWF, WAS, WNK3, WNT10A, WNT10B, WNT11, WNT16, WNT3A, WNT5A, WNT5B, WNT7A, WWC1, WWOX, XDH, XPNPEP1, XRCC1, XRCC4, YARS1, YY1, ZAP70, ZBTB16, ZFAND3
Column: 41598_2026_39528_MOESM1_ESM.xlsx-Tabelle1-Unnamed_4

Paper: PMC12902028
